Paper: PMC8936434
Gene lists read by software from the paper's tables and supplementary files (Rummagene). Names were converted to human gene symbols, whatever the organism studied; row order is not kept.

Column: fphar-13-831791.nxml--Unnamed_3
Caption: Among the top 10 ranked interactions (**Table 5**)  Top-ranked drug-protein interactions obtained for Sdox and DoxProteinCDK6PKC-ζVEGFR2MAPK 8KIF11DNA Topo IROCK1CDK7RETPKC-α
Genes (6): CDK6 CDK7 KDR KIF11 RET ROCK1
